Source: Rummagene, which extracts columns of genes from supplementary tables. Genes are given as human symbols even where the study used another organism, and not in the table's order.

Genes (459): ABHD16B, ABI3BP, ACSS1, ADAM7, ADGRB2, ADGRE2, ADGRF3, ADH6, ADM, ADRA1B, AGER, AGR2, AK4, AKAP19, AKAP3, ALDH1A3, ALDH6A1, ANG, ANGPTL4, ANKRD37, AOC3, AP4B1, APOL1, AQP5, ARHGEF19, ARLN, ARMC9, ARRDC3, ASAH1, ASB2, ASTN1, ATAT1, ATP1B1, ATP6V1B1, ATP8B3, BACE1, BAGE, BATF2, BBOX1, BBS1, BCKDK, BEST3, BEX2, BIK, BLNK, BMF, BMP8A, BNIP3, BNIP3L, BNIP5, BRAF, BTC, BYSL, C14orf132, C1QTNF4, C2, C2CD4C, C4BPA, C5, CACNA1H, CAMSAP1, CARMIL2, CASP1, CASTOR1, CCDC28B, CCL28, CD74, CDH16, CDH17, CDK18, CFAP251, CFAP70, CFAP96, CFB, CFH, CFI, CGREF1, CHIC2, CITED4, CKB, CLEC2B, CLMB, CLU, CNTNAP1, COCH, CP, CPLANE2, CRELD1, CRELD2, CRIPTO, CRYAB, CRYM, CSRNP1, CTSA, CTSF, CTU2, CYP1B1, DBF4B, DEFB1, DGKA, DHDH, DHRS2, DKK1, DLL1, DMGDH, DNAJB11, DNAJB7, DNAJC12, DNM1, DPH7, DRC10, DRC12, DSCAML1, DYNAP, EEF1AKMT2, EEPD1, EGLN1, EHD3, EMCN, ENDOD1, ENO2, ENPP5, EPB41L4B, ERMARD, ERO1A, ERO1B, ESPN, ESRRG, ETV3, EXOC3L2, FAAP24, FABP3, FAM110C, FAM151B, FAM162A, FAM167A, FAM222A, FASN, FBXL13, FBXL22, FCGR2C, FEM1C, FOLR2, FRK, FXYD6, GAB1, GABRE, GALNT1, GAS2L3, GBE1, GBP2, GDAP1, GGT6, GIMAP2, GLYATL1, GNGT1, GOLGA7B, GOLGA8S, GPBAR1, GPNMB, GPR146, GPRC5A, GPX3, GRB14, GRIP2, GRK4, H2BC21, H4C5, HABP2, HCN2, HERC3, HGD, HILPDA, HK2, HLA-DPA1, HLA-DQA1, HLA-DQB1, HLA-DRA, HLA-DRB5, HMGA2, HOXB5, HPS3, HPSE, HROB, HSF2BP, HSP90B1, HSPA5, HYOU1, IAPP, IFI44L, IFIT1, IFIT2, IFIT3, IFITM1, IFITM10, IGFBP3, IL12A, IL18RAP, IL1RN, IL33R, IL7, INSIG2, INTU, IPCEF1, IPMK, IRS2, ITGA4, KCND1, KCNH3, KCNIP3, KCNJ5, KCNQ4, KHDC1, KIF7, KLHDC10, KLHDC7A, KLHL14, KNG1, KRT15, LAIR1, LAMA1, LDLRAD2, LGI2, LGMN, LHFPL3, LIMS3, LIX1, LMTK1, LOX, LRATD1, LRRIQ3, LTB, LTC4S, LTF, LUM, LYRM9, MACROD2, MAL, MALL, MAN2B2, MANF, MAOA, MAP2, MAP7D2, MFSD2A, MILR1, MIMS1, MME, MNMIP1, MORN3, MPL, MS4A2, MSH5, MT1E, MT2A, MTFP1, MXI1, MYH7B, MYO7B, NAMPT, NANOG, NAPSA, NBEAL1, NCKIPSD, NDRG1, NEBL, NEK6, NEU3, NFATC2, NLRP8, NME1-NME2, NME7, NNAT, NPR1, NR1H4, NRAP, NRGN, NTRK2, NUCB2, NUP62CL, NUPR1, NXNL2, ODC1, OR7D2, OSR1, P4HA1, PAX9, PBLD, PBX1, PCDHB11, PDGFB, PDIA3, PDIA4, PDK1, PDXP, PFKFB3, PFKFB4, PFKL, PGBD5, PGF, PGK1, PHOSPHO2-KLHL23, PHYHIP, PIGR, PKD1L3, PKIB, PKN3, PLA1A, PLA2G4F, PLCH2, PLOD2, PLSCR3, PODNL1, POFUT4, POLE2, PPFIA4, PPFIBP2, PPIP5K1, PPP1R1A, PRELID3A, PREPL, PREX2, PRKAR2A, PROB1, PROS1, PRR15L, PRR22, PRR23C, PRSS22, PTGS1, PTH1R, PTPN20, RAB27B, RAB33A, RABL2A, RAP1GAP, RAP2B, RASD1, RC3H2, RDH10, RGMA, RGS17, RHBDL1, RHOQ, RHOU, RNASE4, RNF150, RNF217, RNF24, RRAGB, RRP1, RSPH14, SAPCD1, SCGB1D2, SCGB2A1, SCGB2A2, SCIMP, SCN1B, SCN9A, SEC11C, SECTM1, SEL1L, SELENOP, SEMA3E, SERPINI1, SFMBT2, SH3RF1, SHC4, SIAE, SIX5, SLC12A3, SLC25A36, SLC2A1, SLC35A3, SLC35G1, SLC3A1, SLC43A1, SLC4A11, SLC6A13, SLC6A6, SLC7A5, SLC8A1, SLCO2B1, SMARCD3, SMIM24, SMTN, SNCG, SNX33, SOX7, SOX8, SP6, SPEF1, SPIRE1, SPX, SSH1, SSTR2, ST8SIA1, STBD1, STC1, STC2, SYNE1, SYNGR4, SYNM, SYTL2, TBXAS1, TCEANC2, TCN2, THAP8, TIGD2, TIPE3, TLR4, TMC4, TMEM182, TMEM213, TMEM270, TMEM37, TMEM45A, TMEM47, TMEM91, TMTC2, TOGARAM2, TPCN1, TPI1, TPRA1, TRABD2B, TRIB2, TRIM59, TSACC, TSLP, TTC39A, TUBA8, TUBB1, TVP23C-CDRT4, TXNRD1, ULBP1, ULK4, USP2, USP27X, USP51, VARS2, VEPH1, VWA7, WAS, ZBTB37, ZEB2, ZFAND2A, ZNF12, ZNF165, ZNF23, ZNF33B, ZNF341, ZNF502, ZNF543, ZNF551, ZNF559, ZNF716, ZNF808, ZNF860, ZP3
Column: 13287_2019_1424_MOESM10_ESM.docx-0-Supplementary_Table_S3_List_of_DEGs_with_significant_Fold_Changes_in_High-Glucose_vs_Control
Caption: DEGs from these comparisons are provided in Additional file 9: Table S2, Additional file **10**  Additional file 10: Table S3. List of DEGs with significant Fold Changes in High-Glucose vs Control

Genes (328): ABI3BP, ACP5, ACR, ACSBG1, ACSM3, ACSS1, ADAMTSL4, ADH4, ADH6, AGER, AGR2, AHRR, ALDH1A3, ALKBH1, ALPK2, ALX3, ANKRD22, ANKRD26, ANKRD37, ANKS1B, AOC3, AP4B1, APC2, APOL1, ARHGAP22, ARHGEF10, ARLN, ASB2, ASF1A, ATP6V1B1, AZI2, BATF3, BBOX1, BCAM, BCKDK, BDKRB2, BIK, BNIP3, BORCS5, CA11, CACNA1S, CAPN14, CARD16, CARNMT1, CASP1, CCDC146, CCDC175, CCDC81, CCZ1B, CD160, CD58, CDC14A, CDCA2, CDH16, CDH6, CDIP1, CDK18, CELF2, CENPE, CENPQ, CEP128, CEP162, CFAP69, CFAP96, CFB, CFI, CKB, CLDN14, CLDN4, CLU, CNIH3, CNTNAP1, COL11A1, COL16A1, COQ8A, CRYAB, CRYGS, CTSD, CTSF, CXCL5, CYP1B1, DAPK2, DCLRE1A, DEFB1, DEPDC5, DHX57, DISP2, DNA2, DNAJB7, DNER, DOCK4, DPF3, DRC10, DYSF, EFCAB10, EFCAB7, EHD3, EMX2, ENC1, ENDOD1, ENO2, ENOX2, ERO1B, ESPL1, FAM131C, FAM135A, FAM162A, FBLN5, FBXO9, FBXW10, FERMT1, FGF1, FGF11, FLOT1, FLT4, FNDC8, FOXJ1, FRAT1, FREM2, FSCN2, FUT8, FXYD2, FXYD6, GALNT9, GAS2L3, GASK1B, GBE1, GBP2, GCSAM, GJB2, GJB5, GOLGA7B, GPAT2, GPC2, GPLD1, GPM6B, GPNMB, GPX3, HABP2, HDHD5, HGD, HHAT, HILPDA, HK2, HMGA2, HPSE, HSD17B14, IFIT1, IFIT3, IFITM1, IFITM10, IFITM2, IFITM3, IGSF9B, IL12A, IL18RAP, IL1B, IRS1, ITGAE, ITM2C, IZUMO4, KCND1, KCNIP4, KCNJ15, KCTD12, KCTD4, KLHDC9, KLHL20, KRT25, KRTAP5-1, LAMA2, LAMA3, LHFPL3, LNP1, LOC728743, LRAT, LSM5, LTB, LTF, LY6G5B, MACC1, MALT1, MAP1LC3B2, MAP2, MATN2, MBLAC2, MBTD1, MEGF11, METAP1D, MIOX, MLXIPL, MNMIP1, MPI, MPP3, MTBP, MTFR2, MUC16, MYO7B, NAPSA, NCKIPSD, NDRG1, NEK10, NEURL1, NEURL3, NME9, NOL11, NOL8, NPFF, NPR1, NR1H4, NR2E1, NRAP, NRN1L, NTRK2, NUP37, NUTM2G, ODC1, OGDHL, ONECUT3, P4HA1, PALM2AKAP2, PANX2, PAX6, PBLD, PBX1, PCDHGA9, PDCD2L, PDE2A, PDGFB, PFKFB4, PFKL, PGK1, PIK3CG, PIK3R1, PLA1A, PLA2G4F, PLAAT1, PLAAT5, PLPP3, POF1B, POLE2, PPM1M, PRAMEF17, PREPL, PRR15L, PRRT1, PRSS22, PSCA, PTH1R, RABL2B, RAP1GAP, RAP2B, RBM4B, RCOR3, RECK, RENBP, RFC3, RFK, RORC, RTBDN, RUNDC3A, S100A1, SCGB2A1, SCN1B, SCRN3, SECTM1, SELENOP, SELL, SEMA4A, SHC2, SHC4, SHOC1, SIAE, SLC16A3, SLC25A18, SLC2A12, SLC3A1, SLC43A2, SLC6A13, SLC6A6, SLC7A5, SLC9C1, SLCO2B1, SLCO4C1, SMARCD3, SMIM45, SNX33, SPX, ST3GAL4, STBD1, STC1, SYP, TEKT4, TGFBI, TGM1, TGM5, TLR6, TMC4, TMEM169, TMEM91, TNFRSF11B, TNNC1, TNNI3, TOGARAM2, TPTE2, TRAM2, TREML2, TRIM34, TSPAN33, TTC14, TTC39A, TTYH2, ULK4, USP2, WDR12, WDR4, WFDC2, ZIM3, ZNF18, ZNF239, ZNF30, ZNF300, ZNF34, ZNF432, ZNF559, ZNF75A, ZNHIT6, ZPLD1
Column: 13287_2019_1424_MOESM9_ESM.docx-0-Supplementary_Table_S2_List_of_DEGs_with_significant_Fold_Changes_in_High-Glucose_vs_Mannitol
Caption: HG-exposed compared with CTRL- and MAN-exposed RPTEC/TERT1 monolayers respectively, with 115 (26 upregulated and 8**9**)  Additional file 9: Table S2. List of DEGs with significant Fold Changes in High-Glucose vs Mannitol

Genes (234): AANAT, ABCA5, ABCC6, ACADL, ACER2, ACSL6, ACTRT3, ADAM11, ADCY1, ADM, ADORA2A, AGAP5, AIRIM, AJM1, AKAP19, AKR7L, ANKRD37, ANXA2R, APBB3, ARC, ARL5B, ARRDC4, ARSF, ASB14, ATL1, ATP6V1B1, AUNIP, C20orf203, C4orf46, CACHD1, CAMK4, CCDC110, CCDC150, CCDC171, CCDC69, CCDC81, CCL26, CDCA2, CDH17, CDIN1, CELF2, CEP78, CEP83, CFAP69, CGREF1, CHML, CIB2, CLEC2B, CNTNAP2, COL2A1, COL7A1, CPA6, CRMP1, CUZD1, DCAF17, DCAF8L2, DCK, DIPK2B, DMGDH, DNAH12, DNAH7, DNAJB9, DNAJC18, DOCK10, DRC10, EFCAB12, EFNB3, EMCN, ERO1A, ERO1B, FAM13A, FAM151B, FAM171B, FAM178B, FBXO5, GBE1, GEN1, GNGT2, GOLGA1, GPLD1, GPR157, GPR15LG, GPR63, GPRASP3, GRIA3, H2BC21, H2BC5, HILPDA, HOMER1, HSD17B12, HSPA5, IGF1, IGFBP3, IL11, IL33R, IRAK3, KANK4, KCNH3, KCNH6, KCNK4, KHDC1, LAMA1, LEP, LIMS2, LIMS3, LNPK, LOX, LRRC34, LRRC49, MADCAM1, MCF2L2, MCIDAS, MGARP, MOB3B, MSL2, MYH7B, MYOZ3, NAALADL2, NAPSA, NCOA2, NDRG1, NEK5, NELL2, NHLRC1, NLRP8, NME1-NME2, NPAP1, NRN1L, NUCB2, NWD1, ODAD4, ORC5, OTUD6A, PBOV1, PCDHB11, PCGF6, PCYT1B, PDE5A, PDK1, PEX3, PFKFB4, PGAM4, PGBD4, PGF, PIH1D2, PIK3CG, PIK3IP1, PLA1A, PLOD2, POU2F2, PP2D1, PPM1J, PPM1K, PPP1R1A, PPP2R5E, PRDM7, PRG2, PROB1, PTGS1, RAD50, RAD51AP1, RAP2A, RAX2, RBM44, RNASE4, RNF217, RPGR, RTN4RL2, S1PR1, SCARF2, SCGB2A1, SCML2, SEC11C, SEL1L, SH3TC2, SHPRH, SIGLEC14, SIX2, SLC14A1, SLC22A15, SLC25A53, SLC35F1, SLC47A1, SNAPC5, SOX6, SOX7, SOX8, SP6, SPTBN4, STAC, STC1, STKLD1, STMN4, TEDDM1, TGM1, TIGD2, TIGD4, TMEM182, TMEM232, TMEM45A, TMEM64, TPPP3, TRIM23, TRIM58, TRIM66, TROAP, TRPC1, TTC14, TVP23C, UBR1, ULBP1, ULBP2, UPRT, USP27X, VWCE, WDR5B, WLS, XCL1, XIRP1, ZBTB20, ZBTB24, ZBTB25, ZBTB37, ZCWPW1, ZFPM2, ZNF284, ZNF334, ZNF341, ZNF585A, ZNF665, ZNF77, ZNF81, ZNF850, ZNG1F
Column: 13287_2019_1424_MOESM11_ESM.docx-0-Supplementary_Table_S4_List_of_DEGs_with_significant_Fold_Changes_in_Mannitol_vs_Control
Caption: were differentially expressed in HG-exposed compared with CTRL- and MAN-exposed RPTEC/TERT1 monolayers respectively, with **11**  Additional file 11: Table S4. List of DEGs with significant Fold Changes in Mannitol vs Control

Paper: PMC6862760
